Source: Rummagene, which extracts columns of genes from supplementary tables. Genes are given as human symbols even where the study used another organism, and not in the table's order.

Genes (17): NRAS ERBB2 EGFR ROS1 KRAS BRCA2 PTEN MET PIK3CA ALK PDGFRA AR BRCA1 BRAF RET KIT ESR1
Column: 41698_2020_Article_118.nxml--Gene
Caption: for 10 min at 1500 g ± 150 g, plasma isolated and re-spun at **3**  Genes/alterations included in the 17-gene liquid biopsy panelALKARBRAFBRCA1BRCA2EGFRERBB2ESR1KITKRASMETNRASPDGFRAPIK3CAPTENRETROS1

Paper: PMC7314769
